Paper: PMC10188506
Source: Rummagene, which extracts columns of genes from supplementary tables. Genes are given as human symbols even where the study used another organism, and not in the table's order.

Column: JHA2-4-401-s001.docx-3-GENE
Caption: with ruxolitinib, nilotinib, and prednisone and that met any of the DLT criteria (Table **S1**)  Supporting Information  Click here for additional data file
Genes (32): ASXL1 BCOR BCORL1 CALR CBL CEBPA CSF3R DNMT3A EGLN1 EPAS1 EPOR ETV6 EZH2 FLT3 IDH1 IDH2 JAK2 KDM6A KIT KMT2A KRAS MPL NF1 NPM1 NRAS PHF6 PRPF40B RAD21 RUNX1 SETBP1 SF3A1 SF3B1

Column: JHA2-4-401-s001.docx-4-SH2B3
Caption: with ruxolitinib, nilotinib, and prednisone and that met any of the DLT criteria (Table **S1**)  Supporting Information  Click here for additional data file
Genes (10): SMC1A SRSF2 STAG2 TET2 THPO TP53 U2AF1 VHL WT1 ZRSR2
